Paper: PMC9628837
Source: Rummagene, which extracts columns of genes from supplementary tables. Genes are given as human symbols even where the study used another organism, and not in the table's order.

Column: jmb-32-2-149.nxml--Biomarker; jmb-32-2-149.nxml--Ensembl_gene_ID
Caption: gene SALL4, which is localized in the nucleus, had a low fold change value. **Table 11**  Evaluation of both tools on how correctly they can align to liver biomarker genesPROM1CD44ITGA6THY1ANPEPEPCAMABCG2CD24SALL4ICAM1
Genes (10): ICAM1, PROM1, SALL4, THY1, CD44, ABCG2, CD24, ANPEP, EPCAM, ITGA6
